Paper: PMC11240467
Source: Rummagene, which extracts columns of genes from supplementary tables. Genes are given as human symbols even where the study used another organism, and not in the table's order.

Column: cancers-16-02482.nxml-Table_2-Gene
Genes (15): ATM BARD1 BRCA1 BRCA2 BRIP1 ERCC2 ERCC3 MRE11 MSH6 MUTYH PARP2 PMS2 POLE PTEN RECQL4

Column: cancers-16-02482.nxml-Table_3-Gene; cancers-16-02482.nxml-Table_4-Gene
Genes (6): BARD1 BRCA2 BRIP1 ERCC3 MUTYH PARP2
